Paper: PMC12335678
Source: Rummagene, which extracts columns of genes from supplementary tables. Genes are given as human symbols even where the study used another organism, and not in the table's order.

Column: tcr-14-07-4331-supplementary.pdf-0-Supplementary; tcr-14-07-4331-supplementary.pdf-0-Unnamed_1
Genes (25): AAMP, ADAM10, ADAM12, ADAM17, CDC42, CSK, EGF, EPS15, EPS15L1, EREG, HRAS, LRIG1, PAG1, PIK3R1, PTPN3, PTPRK, PXN, SH3GL1, SH3GL3, SH3KBP1, SHC1, SOS1, SRC, STAM, STAM2
